Paper: PMC7035901
Gene lists read by software from the paper's tables and supplementary files (Rummagene). Names were converted to human gene symbols, whatever the organism studied; row order is not kept.

Column: jhc-7-19.nxml--Gene
Caption: according to the manufacturer’s protocol. The primers used in the study are shown in **Table 1**  Nucleotide Sequences of Primers Used for PCRPKM2PKM1ForwardReverseHK2LDH-APFK1GLUT1β-actin
Genes (5): HK2, LDHA, PFKM, PKM, SLC2A1
